Paper: PMC10870039 (part 6 of 7)
Gene lists read by software from the paper's tables and supplementary files (Rummagene). Names were converted to human gene symbols, whatever the organism studied; row order is not kept.

Column: ADVS-11-2307554-s006.xlsx-Table_7-Unnamed_12
Genes (1296): AKR1C4 PAGE4 SPNS2 FETUB DLL4 MAT1A NOG RUNX2 SHC2 PTH1R GC ADCY4 COXFA4L3 CD4 CUBN CXXC5 HEY1 SLCO2B1 WFIKKN2 HEYL ZP2 PAOX SLC4A8 MUC16 ADH4 KCNE3 SIGIRR KCNJ3 TBX2 ELN RHO PRG4 HVCN1 CHRM2 CRB2 HNF1B CYP1B1 JAKMIP2 HBZ C8B IYD SOCS3 GLYAT NPIPB6 SLC9C2 LOC728743 NRDE2 PDXP POSTN APLN DUOXA1 ALDH4A1 THSD7A MASP2 KLRG2 OAF PDLIM3 PIEZO2 GYPC PSMB8 TAL1 CLEC11A CLDN16 APOA2 BAHCC1 AQP1 HAPLN1 STARD6 AKR1B15 CYP3A4 IFITM2 GATA2 NAALADL1 STEAP1 NUMA1 UGT2B7 EDNRA LAMC3 TM4SF4 UNC5B TECRL RAB27B BAALC ACOT11 RNASE1 PMEL CAMK1G SLC8A1 C7 RNF152 DHRS3 NXPH3 CAB39L RND2 ACOT12 AEBP1 GPER1 MYOCD PLA1A GABRG3 COL1A2 PLA2G2A TNFRSF14 PLA2G1B CALB1 C1QTNF6 CSF2RB TP53INP2 HHIPL1 FREM1 HOXB6 GPR171 SPRY4 CGNL1 BRINP2 MYH7 CMPK2 FGGY HAO2 XYLB SLC43A3 KCTD12 DNAH2 AKAIN1 DTNA TRPV5 FOXO4 RBP3 FXYD2 AFF3 SPARCL1 SIPA1L3 HAAO RAMP2 CSPG4 CLDN5 FGF1 LAIR1 IGFBP4 BNC2 BCL2A1 ST6GALNAC3 SERPINA5 LCP2 CORO1A TRIL UPK3B PDZK1 CXCL12 COL11A1 CYP4B1 HDAC5 ANGPTL2 NCALD ECE1 JAM2 PTGR1 NCR1 ADCYAP1R1 SIM1 RANBP3L LUM AIF1 EMP1 CENPS-CORT DNASE1L3 IGFBP7 CIROP FGL2 GIMAP8 BDH2 KCNE2 EPHB6 OXER1 COLEC11 IRF9 PKHD1L1 ZNF385A LRRC14 SLC5A10 ADAMTSL1 SLC25A43 PIWIL2 AMHR2 KCNH2 TCIRG1 NUGGC ADAMTS8 CPM STAB1 CCL2 NOTCH4 CRABP2 COL8A2 CDKN2A C19orf12 ZYG11A AKR1C3 HAND1 GPR4 AKR1B10 DIPK2B CHRNE ISLR NREP DCN PTAFR SOCS1 COL1A1 ITGA9 SUCNR1 INHBC CDH20 STRA6 TYW1B COL4A4 NLRC5 GABRA1 USP18 PNMA3 DLK1 NR1H4 ITGA11 CAPN14 TECPR1 GRIA3 BCAM OBSL1 ACMSD LOXL2 CALHM2 LMO2 SPAG5 GRIA1 MCHR1 ACAN NPR2 NOS2 DIO3 GDPD2 B4GALNT3 DCAF8L2 MFAP2 CARTPT HTR2B ST6GAL1 STEAP3 FMNL3 WNT8B TAPBP CFHR1 MMP9 HPCAL4 ABCD1 ITGA4 PIK3IP1 SLC35G1 CD248 ADAM12 NID2 SERPINA10 PTGIS CTHRC1 USP6 RIPOR3 DACH1 SLCO3A1 CSF1R COL5A1 TNFAIP2 FHL1 CDKN2B ADGRL4 DOCK10 PKLR NHERF2 SLC2A14 ACVRL1 CNNM1 GAS1 CRIP2 SLC13A5 CDC20B GPR88 NT5E KDR CNRIP1 AMBN LAPTM5 RSPO3 SHANK3 LOXL3 SERTM2 WIPF1 MEIOB ALB IGFBP5 SMTN IL33 CTNND2 BTNL8 SCUBE3 ROS1 COL5A2 ADAM33 FAM171A2 C1QTNF5 LGR5 TLE6 CKM AQP10 CFAP69 APCDD1L PCOLCE DNHD1 NRP2 VCAM1 CPXM1 KCND2 PDE1A APOC4 HRH2 TFEC GIMAP6 SLC6A19 PPM1F ECHDC2 ZMIZ1 TMEM61 HR GIGYF1 TNK2 SSC4D DGKI TNFRSF9 ADGRF5 MTNR1B PAQR7 RNASE10 IL15 TYMP UNC93A SOX7 FAM240A ACSM2A AGTR2 DCX SLC27A3 RCSD1 IRF4 SNX8 RIPPLY1 PIK3CG DEF6 REN ZC2HC1C ADAMTS2 SLC37A1 SH3RF3 TDO2 PPP1R16B SORBS1 MYOZ2 ADAMTSL2 IGFBPL1 TRIB2 ADH1A AKR1C2 BMF MYH4 CILP INSYN2A ADARB2 LRRC55 SLC17A8 MBL2 NTRK2 SHBG TFR2 KCNK10 RGS14 ZEB2 TMEM72 APOF PRR18 N4BP3 ABCA8 SUSD3 APCDD1 PECR TSKU WEE2 COL9A1 SLN COL13A1 SDCBP2 LY75-CD302 UNC5C ENTPD1 PRRT4 GAB3 DNAH10 BPIFA1 MED12L SMOC2 NDRG2 SLC19A3 CA4 C1orf116 OTOP3 COMT LGALS16 PTGS1 PLA2G4F PIK3C2G BCAR3 BPIFA2 PDE6A ABI3BP ISG15 MCCD1 RARRES2 PGAM2 GALT CETP PNCK PPFIA4 IGF1 ALOX15 VSIG2 PRND ADGRA2 TAC4 FBLN2 LDB3 RMND1 SH2D3C GLYCTK KYNU HEMGN SLC22A9 RXRA HHEX SPON1 ABHD6 AHSG ARRDC2 DPEP1 SYNPO2 MAF RDH12 ANGPTL1 CD34 SULT1A3 SERPINA3 PNMA5 SHISAL2A LY6H ANKRD33 HRC GIMAP1 TLE2 FOXA1 MMRN1 PLPP7 GIMAP5 ASPNAT C3orf70 TRHDE ASPN TMEM150B SLC40A1 AMDHD2 CSRP3 PALMD SAA4 SAT2 CCDC3 SULT1E1 FES SLC27A2 KRT79 IGFBP3 CMKLR1 TBX15 APOL2 COL2A1 COL18A1 FOXG1 ADAMTS20 TYR SLC34A3 CHST15 FUT6 SKIDA1 MID1IP1 HYAL1 ZNF521 FLYWCH2 RGS19 COL9A3 MYPN PLXDC1 HHLA2 GPRASP3 RHOJ KL UPB1 NOS3 HEPACAM2 ORM2 RGS5 EHHADH KIF26A KLHDC8B FAM13A MMP11 SERPINF1 LGR6 TCIM SIGLEC11 PTN ACE2 RPUSD4 IGFBP2 INMT MSS51 SMPX SRPX2 TMEM86B RFLNB FBLN1 SHFL AKR1C1 PLEKHO2 VNN2 PRSS22 UGT2B4 PITX1 AKR1D1 CDH19 GDF7 PTK6 GFPT2 AFM CYP2C9 MAPK3 FAM217A PGA5 SBSPON KRT6C TIMD4 JAML TIPE1 PROK1 C1orf54 IGLON5 TMEM215 ABCB1 TMEM51 TDRD6 CD8B SLC2A7 SERPINE3 FOXF2 HOXB2 TNN GPR155 ABCB11 C2orf72 PPP1R3C GPR85 LPIN2 FILIP1 WNT5A LRRC32 ERG ADGRV1 CDHR5 IRX1 SMIM32 GLP1R NOVA2 IRAK2 LY75 CTSK COL27A1 NOL4 LPCAT3 SERPINC1 DNAH12 ABR CRLS1 FMO2 TSHZ3 ADAMTS14 DUSP26 CLEC1B TRPV6 CDH11 PCDHGB6 PXDC1 CALHM4 UGT3A1 COLQ IGSF10 ZYX EFEMP2 ASAH2 CNTLN DBP IGF2 SULT1C2 PIK3R6 PLSCR5 ZNF469 BCL11A ART4 ICAM1 AMT SAA1 ACKR2 KLHL13 ITGA1 ADAMTS4 ASB9 UNC5CL PCDHB16 ACOT7 RELN CXCL13 GPR183 ZNF467 LGSN BRINP3 CLIC6 SYNGR1 FILIP1L BLNK GUCY2C ATP12A CPN2 IRAG2 HSF5 HOXB5 VTCN1 TRDN SMARCD3 DES MYL4 C1orf56 CFH HABP2 PLXNA4 H2AJ UGT2A3 GLYATL1 CHRM3 TMED6 FRAT1 PRICKLE2 PARP10 ADTRP SLC5A12 HPD LYVE1 BIN1 PLCL1 ORM1 STMN2 HTRA3 NKX2-3 SOX6 TREH SGK2 KLK8 GADL1 ABHD5 PLEKHG5 NMUR1 CYP39A1 ADGRL1 ATP2B2 RSPO1 CLDN18 ILDR2 UGT2B11 C3orf85 JPH4 PTP4A3 LGALS2 TRPV2 PDE6C AOX1 PREX1 GET4 DECR2 RYR1 ELMO1 LSAMP CYP3A5 RILP PAX5 PPFIA2 ARSJ CNKSR3 LGALS4 NETO1 PALM RBP1 SHISA2 FAM124B RIPK3 C9 HTRA1 MXRA5 C8A DEPP1 HAS2 SCGN FAM78A DNALI1 ARAP3 TMEM207 CACNA1C SLITRK3 GJA5 CLEC2B MYL7 ARHGEF6 TFAP2B NOX4 LSP1 CCN4 SLC6A12 SLC15A3 SERPINA4 DIRAS3 PDZRN4 B3GALT2 TTBK1 IL16 RAMP1 CDHR2 RGS2 ELOVL2 CRYM SGCD SYT4 PTPRB SAMD3 CFAP47 ICAM2 UBD EGLN3 MYBPC3 SPON2 CLMP TMEM185A RASGRP3 OAS2 NFKBIZ SFRP1 FRZB ALDOC ACY1 SHE F13B WIF1 XK GUCA1C COL4A3 CAPN3 MMP1 KLHL41 FIBIN LY6E NADK2 LRRC8E IGSF11 CDH5 TBX10 RPP25 SECTM1 LAMA4 TNXB NEURL3 WFDC1 PRRX1 ARHGEF40 ANO9 OR4E1 ALDH8A1 GAMT SCG2 DMRTC1B CA1 TP53I11 SPTBN2 LRP4 SPIB COL8A1 NAALAD2 SH3PXD2A SAMD14 CHI3L1 NTRK3 NRN1 C1S ATP1A2 RIMS4 F13A1 SI TMCC1 NID1 FABP6 ESAM ADSS1 IQGAP2 ACKR3 EMILIN1 PLAAT4 TMEM91 RAB33A PPP1R14A MAP7D2 PGR EGFL6 SPAM1 SEC14L4 FBN1 ASGR2 MYO18B SLC60A1 APOBR BLVRB LRRC8C NPY2R TOR4A TGFBI DRC2 KLHL3 SEMA3G STEAP2 RELL2 SULT1B1 TMEM119 EPHA7 C1R PRKCE ECSCR C2 VSIR NUTM2E SLC29A1 STAP2 RASA3 APOC1 NQO2 HOXB8 TAFA3 C6 TNS1 OTOG B3GNT7 GBP7 GGT1 NUDT18 GNG11 SULT2A1 SLC25A27 GBGT1 KCNE4 COL6A3 GBP4 CALCRL CD300A TMEM233 MAP3K19 RGS8 SEMA3F ITPKB MLC1 EDAR RFTN2 FSTL4 PAMR1 APOH TMEM106A LTBP3 DNAH8 CFI SULT1A1 GAL3ST3 HSPB7 SLC17A2 ANO2 CHI3L2 NOTCH3 ENTPD5 NEURL1B UGT3A2 TGFBR3 SPATA31H1 SLC6A14 ECM2 MUC20 SCARF1 FAR2 APOM SLC7A4 CYP7A1 NEB COL26A1 DNAI7 DKK4 CERKL GUCY1A1 BDKRB2 SULF1 GRTP1 F9 IL3RA TYRP1 OSR1 PAPPA HSD3B2 KCNMB3 KLHDC8A CAPN12 DNASE1 SLC25A12 PREX2 TIE1 HTR1E PCDHGC4 URAD PYCARD NPPA VWF SCGB2A1 PDE4B RASSF5 ANGPTL6 SLC23A2 PLEKHO1 KALRN SLC22A7 LCN15 FCGR2A ART5 RASIP1 LRTM2 CSF1 TCN2 CHST1 PLN ASB15 TTPA RGS4 CXCL17 DNAJC22 CYBB KCNK5 COLEC10 KCNA5 ASPA PRDM6 NCCRP1 SHISA5 INHA IAPP F2RL2 MAB21L4 SLC45A3 ITIH2 SLC26A6 ARTN PDE3A HOXB3 SLC34A1 GFRA3 ATP1A4 IL17RE PRELP SLC2A4 VIT TMCC3 RUNX1T1 ANXA13 HMGCS2 LMOD1 ABCC6 FBF1 SCIN COL6A2 LRRC70 FRY ITLN1 HSPA12B NRARP USH2A VSTM5 AKAP9 DYSF HNF4G MAN1C1 HSPB1 PRSS12 HOMER3 HSPB6 GK ACTG2 NMI INHBE ALPI CD22 CTRC TMEM132A FMO1 GPR20 MRC2 TLR4 CCR6 HRG LRRN3 OSBP2 EPO C14orf132 PHETA2 CYTH1 LRRC75A GIMAP4 LRRC19 AQP7 TNFAIP3 CXCR4 CAVIN2 DOCK6 GRIA2 GLUD1 DIO1 GJA4 PTCHD1 BPHL C16orf54 CYRIA S100A1 BFSP2 GUCY1A2 GIPC3 HMCN1 MGMT FMO4 MYMX ADAM28 KANK4 HSD17B14 TTC39C ADH1B IGSF23 FAM131B IL36G AMPD3 TLR3 FBXO17 ZNF563 SREBF1 TFF2 SLC14A2 KCNN3 FHOD3 PEG10 JCHAIN KCNE5 AADAC F5 BTN3A3 CP MGAM COL14A1 IFITM3 SOWAHA ENTPD8 NPFFR2 GLIPR1 CSF3R ST6GALNAC2 NIBAN3 MRGPRF CYP3A7 ZEB1 CYP3A43 MPP1 CLDN15 SYNPO SULT1A2 CTSH LYPD4 BGN MMRN2 RAB11FIP4 TTC23L SSC5D KNG1 HYAL2 ABHD14A-ACY1 P3H3 DDX60L SCP2 PLAT TGM7 RSPH1 GABRP RYR2 MYCT1 GPX2 SLC22A6 OLFML3 LBH INPP4B TMBIM1 MSRA IDH2 FMO3 NOTCH1 OPRL1 FAXDC2 COL9A2 ANKS1A PLA2R1 CHRNA1 INSIG2 PKP1 PGM5 BMP3 SLA GMFG LPAR5 ITGB6 PRAP1 HCN3 SLC46A3 CNN1 CTSE IFIT3 ANO1 SEC16B PCED1B CTNNA2 TMEM139 MAB21L2 MTUS2 CDC42EP5 CRMP1 CRISPLD2 SLC36A2 INKA1 HNF1A ROBO4 ABCC3 FXYD6 MEDAG CACNA2D4 RERG MB ETNPPL P2RY14 TEK GSTA2 LRRN4 KLK13 USP2 PARVB SLC25A37 UNC79 SLC26A9 TMEM132C SAMD9L MLIP EBF1 FLT1 PRSS35 HHIP SLC16A14 TLR1 MYOM1 C1QTNF1 DEPTOR PALS2 ST6GALNAC5 NWD2 CLDN1 JAM3 HPSE2 CHRNA4 SOX5 ADA GRIN2A BCL2L14 RBBP8NL NPY ECI2 CENPA VPS37D OPALIN CA3 CD7 TLR5 THY1 EFCAB12 CASP4 YBX2 COL15A1 SRD5A2 NRL OGN PRODH2 UPK3A CD36 VNN1 NR2F1 COL6A6 LBP HECW2 TSPAN7 ACAA2 FCGBP MPP2 EFS APLNR STING1 DMD FAM9A GRHL1 OGFR ANGPT2 DPP4 LDLRAD1 NRDC SVEP1 DSC3 UGT2B10 FAM131C HSD3B7 NGFR MBOAT4 ZNF704 LPAR6 KIF26B NR1D1 CYP3A7-CYP3A51P TMEM125 KRT4 CLDN2 PABPC4L BTNL3 ANTXR1 NES TSPAN5 RASGRP2 NRROS LIX1 RTP3 ELP1 ADGRG1 SLC6A17 GATM RBM43 ADGRG7 CFB COQ10A COL3A1 MYZAP LOXL1 MGP FLT4 ST3GAL5 DPP7 CLPS OAS3 MCAM RTL1 CRHBP PALD1 IFI16 HOXD8 SLC26A3 VAT1L ENPP2 CPE RSPO2 ANGPTL3 TIAM1 SHOX2 EYA1

Column: ADVS-11-2307554-s006.xlsx-Table_7-Unnamed_13
Genes (1298): OAS2 EYA1 SULF1 LPCAT3 HAAO NPPA STEAP3 INMT CLIC6 APOBR DIO1 LGALS2 C1orf54 RAB33A ATP12A AKR1C3 SUSD3 IYD ZNF704 MID1IP1 ASPN HOXB2 FIBIN AKR1B10 PLAAT4 FOXA1 GNG11 VAT1L SLC6A12 SCUBE3 NRP2 BDKRB2 HSF5 CYP4B1 HHLA2 SLC46A3 ENPP2 GDPD2 COL9A2 SERPINF1 NRN1 NCR1 NPFFR2 BGN C1QTNF1 PPP1R3C GPR183 ABCC3 LAIR1 RGS5 ANO2 ABR CRYZL2P-SEC16B ABI3BP CSF1R ORM2 CALHM4 ALDOC ZC2HC1C THSD7A DACH1 MSS51 RAMP2 TMEM86B SLCO2B1 SLC6A17 HSD3B7 UNC5B ST6GALNAC5 AKR1D1 CLDN1 RIPOR3 LBP ITGA11 ASB15 MMP11 MYMX CPE CSPG4 PKHD1L1 UGT2B10 SPON2 TNN DMRTC1B PDZRN4 TSPAN7 GPR20 GAS1 CCR6 PLSCR5 NTRK3 OAF FAR2 CXXC5 GIMAP8 STAP2 PLAT MLC1 COL13A1 ZMIZ1 FXYD2 HTR1E NAALADL1 PDE6C SKIDA1 STING1 TFF2 LSP1 DEF6 RUNX1T1 CD22 TYR SLC7A4 WIF1 PLXNA4 AOX1 TTC23L PKP1 MTNR1B FAM13A KDR SLC25A43 NCCRP1 GABRA1 CDKN2A IFI16 PTN HOXB6 ST6GALNAC3 COL26A1 SLC23A2 RSPH1 LOXL1 ICAM1 TGFBI PECR SERTM2 PIK3C2G MEDAG EFS TDRD6 SERPINA5 DDX60L NXPH3 YBX2 ABHD14A-ACY1 IGFBP7 HRH2 SIM1 TNFAIP2 KCNE2 TFAP2B ATP1A4 BCL11A GPR4 SMIM32 NEURL3 MFAP2 DCN ZNF385A PGAM2 C8A LRRC8C PRSS22 BLNK MMRN1 COL5A2 PMEL SCP2 ADGRL1 SLC9C2 ABHD6 COLEC11 GIPC3 HPD F13B IFITM2 PYCARD NEURL1B VSIG2 MAB21L4 ASB9 CYP7A1 FAM240A GADL1 CDH19 SEC14L4 MAP3K19 HEYL HOMER3 FAXDC2 SECTM1 ADAMTS4 TAPBP USH2A ANO9 CDH11 CHRNE AGTR2 TMEM125 FCGBP IRAG2 SULT1A2 SHE CIROP NRARP TTC39C STEAP2 SHISAL2A ITGA9 EPO GATA2 CTSE F5 TSKU PRKCE ELP1 MASP2 CKM GPR88 PAX5 LMOD1 RBBP8NL CFAP47 IFITM3 ERG ASGR2 COLQ NRDE2 COXFA4L3 COL8A2 SLC36A2 NPY REN IL36G RASA3 ACOT7 PRSS35 PTPRB ZNF467 GRHL1 NUGGC SLC16A14 OR4E1 JCHAIN COL6A6 MYH7 PLA2R1 PAOX NREP HABP2 URAD SLC34A3 ATP2B2 KLHL13 LRRC75A SAMD3 ECSCR JPH4 HNF1B SUCNR1 RFTN2 ADARB2 PTK6 KIF26B APOC1 DNAH2 KCNA5 WEE2 WNT8B ADCYAP1R1 MYCT1 IDH2 LDLRAD1 MYZAP SLC45A3 PCOLCE CA1 CRHBP PDE6A LPAR6 CLDN16 ACAN LPAR5 TMEM119 TBX10 CHST1 SLC34A1 IGSF23 ROBO4 HOXD8 PTH1R ABCC6 RIPPLY1 COL18A1 TMEM106A GUCY2C NMUR1 IGSF11 TGFBR3 TLR4 AKR1B15 NCALD CYP1B1 APOM TNFRSF9 TSHZ3 MMRN2 SLC26A9 BMF TMEM233 F9 ART5 FES GJA4 SPNS2 HSD3B2 RFLNA CERKL ADGRG7 LRTM2 IGFBP4 SLC25A37 SLC2A14 LGALS4 TIMD4 AKR1C2 TCIM AMDHD2 DNAI7 SLC60A1 NDRG2 TDO2 INKA1 HSPB6 ANKS1A BTNL8 ABHD5 OGN SAA1 RAB11FIP4 VNN2 F13A1 HR OLFML3 ZNF117 C6 PRAP1 SLC25A27 CDH20 AADAC C1orf56 COL14A1 SVEP1 KCNN3 CXCL12 SERPINE3 ENTPD5 SPON1 SLC29A1 GLYATL1 CRLS1 SLC8A1 CAVIN2 HAS2 CRB2 PTP4A3 IGSF10 COL15A1 HOXB5 CTHRC1 SLC26A3 CLEC1B NUDT18 MB CXCL13 HBZ IL16 SHISA2 TFEC TSPAN5 SLC2A7 RANBP3L CSF1 RSPO1 ASPNAT GYPC C1orf116 TAL1 ADAMTS20 PDE3A TCIRG1 P3H3 HAPLN1 LBH GIMAP5 C1QTNF6 EMP1 RNASE10 ACOT11 ANGPTL3 CHI3L2 RGS4 LOXL3 SOWAHA GPRASP3 ADH1A HHIP FAM9A ACKR2 CDC42EP5 HYAL2 C9 MTUS2 HSPB7 C7 SCG2 RIPK3 PLA2G1B TAFA3 SLC4A8 PPFIA2 LIX1 SPIB ITIH2 CNRIP1 PITX1 C1QTNF5 CD300A C2orf72 PDE1A AEBP1 MAPK3 PALM ST6GAL1 CFHR1 KCNK5 PLEKHO2 SULT1C2 IRX1 SSC5D CYP39A1 ADAMTS8 ADA DNAH8 MBL2 BPIFA1 RCSD1 UGT3A1 SLC22A9 NWD2 LRRC55 SMPX NTRK2 GIMAP1 AKAP9 SLC17A8 FABP6 COL5A1 BCAM LY75-CD302 CILP CAB39L PRR18 IL3RA CRIP2 OGFR KLK8 PPM1F SREBF1 CYP3A4 KCNE4 HPCAL4 NPIPB6 KLHDC8A CRABP2 DNASE1L3 KRT4 KCNK10 HAND1 SOCS1 BRINP2 PLEKHO1 HEMGN ANGPTL6 BCL2L14 CCN4 ELN HEY1 TMEM139 LGR6 DRC2 KYNU B3GNT7 FBXO17 NOS2 CTNNA2 IFIT3 FAM131C CD36 INHA ADGRF5 GALT TYRP1 HSD17B14 GUCY1A1 ANKRD33 OXER1 ISG15 GJA5 SLN PCDHGB6 KCNMB3 SSC4D ABCB11 NR2F1 MGP ADAMTSL2 SH2D3C PHETA2 DGKI KANK4 SFRP1 DECR2 LY6E GRIA3 ARSJ ST6GALNAC2 UPB1 ANGPTL2 ADCY4 LRRN4 PLPP7 CXCL17 MUC16 COL1A1 TMEM150B ALDH8A1 SERPINA10 SPAG5 GLIPR1 CSF3R ARRDC2 GAMT TREH COL2A1 GIMAP6 ALOX15 PTGR1 FAM217A NETO1 TMEM132C EPHB6 NOVA2 GBP4 FREM1 CTNND2 GRTP1 GSTA2 RND2 GATM LCP2 CNNM1 DEPTOR SLC26A6 MYOZ2 MXRA5 TLR3 MAF GPR85 AFF3 EGFL6 DIPK2B WIPF1 GPR155 RGS19 APOA2 GPR171 LRRC19 SPARCL1 PKLR GRIA2 ELMO1 KLRG2 CLDN18 BAHCC1 LPIN2 SAT2 GABRP CUBN SYNPO2 OTOG TMCC3 TBX15 KLHL3 RSPO2 IGFBPL1 APLN LGSN ADH4 SOX7 BAALC ISLR UNC93A TYMP FAM78A NOTCH4 MUC20 APLNR FMNL3 PIK3R6 COL6A3 FAM124B SYNPO LAPTM5 TEK FOXF2 FCGR2A COL9A1 DHRS3 UGT2A3 NR1H4 DMD PNMA3 FUT6 GFPT2 PNCK TNS1 FSTL4 IGFBP5 EFCAB12 HTRA1 SCARF1 DLL4 GLUD1 ENTPD1 PCED1B SGK2 NRROS SHFL COL27A1 FLYWCH2 JAML PGA5 PAQR7 CD34 RGS14 CFAP69 CALCRL HDAC5 LCN15 AFM HOXB3 DLK1 BLVRB NKX2-3 ESAM PTCHD1 ACY1 CLDN2 ADAMTS2 LTBP3 PDXP SULT1A3 ITGA1 MAB21L2 KLK13 TLR5 TIPE1 CHRNA4 ALDH4A1 KNG1 NR1D1 NOS3 RTL1 CLEC2B ADGRA2 SPATA31H1 LUM ETNPPL TNK2 GK DOCK10 PREX1 SERPINA4 ADGRG1 PGR RASIP1 SULT1E1 PAPPA NQO2 CDHR5 ADAM12 MGAM DBP HMGCS2 SRD5A2 LGALS16 MBOAT4 CNN1 ELOVL2 FMO2 ADAMTSL1 DCX TLR1 FLT4 NOX4 TAC4 MEIOB ZEB1 NEB GUCA1C PTGS1 APCDD1L MPP2 HAO2 CD8B APOC4 BIN1 CARTPT TLE6 RELN FOXG1 VIT PALMD TTBK1 H2AJ ARAP3 PALD1 FMO4 SYT4 SMTN TMEM91 SEMA3F GET4 TTPA FMO3 PRODH2 TNFRSF14 DCAF8L2 TNXB KCNH2 APOF AKAIN1 LRRC8E AKR1C4 CDKN2B PSMB8 LAMA4 EHHADH CNKSR3 P2RY14 PCDHGC4 GAL3ST3 ANXA13 CTRC FGL2 IRF9 PRG4 FOXO4 WFIKKN2 TRHDE CAMK1G CDC20B EBF1 CFH PGM5 CENPA COL4A4 NHERF2 PRICKLE2 BDH2 SLA IL33 EGLN3 ASAH2 INSIG2 SULT1B1 FBLN1 UNC5CL MYOM1 UGT2B7 NID1 AMHR2 ACKR3 CFB CAPN14 SIGLEC11 SCGB2A1 PLA1A TMEM51 PIWIL2 ADAM28 USP2 ANGPT2 CYP3A5 ADGRV1 ZNF469 CYRIA SH3PXD2A WNT5A IRAK2 CENPS-CORT WFDC1 CSRP3 COQ10A SEMA3G SBSPON LY75 SAMD14 KLHL41 FXYD6 C3orf85 ARHGEF40 GRIA1 LRRC32 PRSS12 ZYG11A SLC5A12 CLPS KIF26A HMCN1 PLN EDNRA TMEM207 GLYCTK HECW2 ST3GAL5 CYP3A7 C14orf132 UBD CTSK CLDN5 SIPA1L3 PIK3CG HCN3 S100A1 CYP3A7-CYP3A51P LMO2 GMFG SMARCD3 IL17RE ZYX MAN1C1 ENTPD8 MYL4 NPR2 CHI3L1 TYW1B ECI2 SPAM1 CASP4 SHANK3 AIF1 GBP7 FLT1 ART4 RPP25 RASSF5 SLC6A14 RIMS4 NID2 RAB27B DNAH12 DTNA CPXM1 ECE1 OAS3 EDAR TMEM132A C19orf12 PAGE4 ABCB1 HPSE2 EMILIN1 GGT1 TBX2 UGT2B4 TRPV2 MCAM ALPI N4BP3 SORBS1 BPIFA2 LOXL2 MYOCD NMI PEG10 SHISA5 RGS8 PTAFR PROK1 LDB3 IGF1 NAALAD2 DNHD1 FBLN2 ANO1 NLRC5 CYTH1 IGLON5 SLC27A2 GUCY1A2 ANTXR1 SULT1A1 TIAM1 NADK2 CMPK2 TCN2 PREX2 SNX8 MCHR1 BRINP3 TMBIM1 TRPV5 HSPA12B IL15 ORM1 TMED6 CETP SLC37A1 APCDD1 INPP4B FILIP1L HEPACAM2 LRP4 DNASE1 LYVE1 TP53I11 ADTRP ADGRL4 PCDHB16 ACTG2 SLC22A6 HVCN1 C16orf54 JAKMIP2 NUTM2E CCL2 TOR4A SHOX2 TM4SF4 DSC3 FHL1 RYR2 SRPX2 FMO1 GIMAP4 TGM7 SDCBP2 ITLN1 SERPINC1 KRT6C KCND2 TNFAIP3 TMEM72 SOCS3 THY1 VPS37D BCAR3 PPP1R14A POSTN PABPC4L ADSS1 MYL7 FBN1 IAPP VWF TRIL CD4 TRIB2 SLC25A12 UGT2B11 CGNL1 PARVB CLEC11A LAMC3 RBP3 CYBB CYP2C9 CRYM KCTD12 MRC2 HTRA3 SCGN IGF2 NT5E RASGRP2 ABCD1 UNC5C RHOJ SLC13A5 FETUB TMEM61 CACNA2D4 LRRC70 RNF152 ZNF563 CTSH CACNA1C B3GALT2 NIBAN3 LGR5 TRPV6 COL11A1 BFSP2 ITGA4 HTR2B IRF4 C2 SHC2 IQGAP2 NES CHRM3 GAB3 MMP1 ITPKB MGMT TMEM185A ITGB6 CPM CLMP DNALI1 CHRM2 CA4 RPUSD4 FRZB PIEZO2 MED12L PLXDC1 LY6H RGS2 COL4A3 SAA4 KCNE3 TFR2 SLC35G1 ACOT12 CALHM2 LRRN3 RILP PLEKHG5 COL6A2 SLC17A2 STARD6 VNN1 GPX2 RTP3 FHOD3 SMOC2 DPP4 HRC GPER1 KL OPRL1 RDH12 DIRAS3 MSRA ARTN DIO3 KCNE5 KALRN STMN2 TIE1 AQP10 INHBC MRGPRF NOTCH3 AHSG CAPN12 CA3 ACAA2 DES C1R NFKBIZ AQP1 ASPA FGF1 ACMSD ADH1B ANGPTL1 AMT HRG EPHA7 SOX5 SLC14A2 OPALIN GBGT1 CYP3A43 C8B ALB PPFIA4 CSF2RB SLC6A19 BMP3 CALB1 PRELP C3orf70 COL8A1 MMP9 PAMR1 BNC2 RFLNB OTOP3 NPY2R COL1A2 GLYAT CD7 GFRA3 MAP7D2 PNMA5 CHST15 PRRT4 SERPINA3 IGFBP3 MYO18B TRDN SPRY4 CYP2B6 SULT2A1 CXCR4 DNAH10 GRIN2A SAMD9L XK RMND1 BCL2A1 DYSF GC SPTBN2 NRDC INHBE RARRES2 F2RL2 CHRNA1 HNF1A ACE2 MCCD1 RBP1 MPP1 RBM43 HYAL1 CRMP1 ARHGEF6 SLC2A4 NOL4 PDE4B HHIPL1 FILIP1 KCNJ3 COLEC10 CPN2 SLC43A3 AMBN ABCA8 SLC22A7 NRL RXRA PRRX1 MLIP CAPN3 OSR1 SEC16B UPK3B AQP7 PRDM6 CMKLR1 RNASE1 DNAJC22 ACVRL1 CD248 FRY OSBP2 PLA2G2A SYNGR1 ROS1 SLC40A1 STEAP1 RUNX2 LYPD4 SLC5A10 ZEB2 B4GALNT3 SH3RF3 UPK3A GABRG3 COL9A3 CFI USP18 CCDC3 SGCD ADAM33 AKR1C1 PXDC1 PTGIS FRAT1 TMEM215 NOTCH1 CDHR2 TECPR1 VCAM1 ECHDC2 LSAMP CRISPLD2 COL3A1 DUOXA1 FAM171A2 IGFBP2 RYR1 SHBG UGT3A2 HHEX VSTM5 ATP1A2 KRT79 SLITRK3 GDF7 JAM2 TLE2 LRRC14 SLC27A3 HOXB8 PARP10 DEPP1 SIGIRR INSYN2A DUSP26 FGGY FAM131B SLCO3A1 VSIR FBF1 BTN3A3 MYBPC3 STRA6 JAM3 DPEP1 PDLIM3 HNF4G RAMP1 MYH4 COMT ADAMTS14 RHO CLDN15 UNC79 USP6 AMPD3 CORO1A NUMA1 DPP7 TP53INP2 PIK3IP1 MAT1A ACSM2A CP GIGYF1 VTCN1 RERG DOCK6 SOX6 RASGRP3 DKK4 APOL2 BPHL RELL2 ICAM2 PDZK1 NOG PLCL1 TECRL KLHDC8B SI NGFR SLC15A3 APOH HSPB1 OBSL1 CDH5 EFEMP2 XYLB PLA2G4F SLC19A3 CNTLN ZNF521 ZP2 ILDR2 PPP1R16B SCIN BTNL3 GLP1R MYPN C1S RSPO3 TMCC1 ECM2 STAB1 PRND

Column: ADVS-11-2307554-s006.xlsx-Table_7-Unnamed_14
Genes (372): NEFM MDM2 IL20RB RFX7 MAP1B WNT16 COA1 ABCA12 GJA1 CCP110 PCDHA6 ZNF699 GPR37 IARS1 ONECUT2 CDC25C ZNF569 PLA2G4A SLC22A15 ERICH2 CCDC91 ACER2 VGLL3 PRPS1 KLHDC7B SCG5 IRAK1BP1 DDIT4 DMC1 NOL9 SLC1A4 CENPU GPR87 CDC6 PRKACB NAP1L1 ANKRD26 ZNF594 E2F8 RAB39B NEFH GNB4 CCNA2 EGR1 FLNC GALNT3 EXPH5 SH3GL2 TNFRSF21 PTGER4 GARS1 LRRC58 ERCC6L OTX2 PCLO GOLM2 CDK1 SYTL4 GDAP1 GPR50 MYBL1 METAP1D RUMY4 FAM107B PLP2 HPSE SLC1A5 SYTL1 CHGB CENPVL3 S100A6 MANF UBAC1 ZNF791 TSPYL2 PRUNE2 CEP128 ZNF121 ACSL3 FSIP1 SOX9 MARCHF10 TNFSF4 GULP1 DNER HSP90B1 LPAR3 RPLP0 TMEM178B HLA-DOA ANKRD29 GATA3 FOXM1 HERC5 C12orf75 EMB HSPA13 MINDY2 DOCK5 SAXO2 DDIT3 PGBD5 RUMY1 RGMA CHAC1 YBX3 UBE2J1 PPME1 PHTF2 KIF5C HAPLN3 ISL2 BACE2 NOCT MMP12 CCDC181 PRR11 AREG DNAI4 BEND6 FRMD5 SLC7A11 TUBB2B PSTPIP2 GNAL CDR2L BUB1B STC2 PHGDH HAP1 NEFL GJA3 GOLGA6L9 PNMA2 HJURP YJEFN3 TRIM36 RTN1 RNF125 CALCR OXCT1 CA8 SHISA9 CBS TXNIP NMNAT2 POLR2J2 MCUB NBPF19 XPR1 ANKRD34A ANKEF1 FKBP5 RUNX1 SERPINE1 CD55 QTMAN VWDE BRI3BP INA NME1-NME2 GCDH COCH CHRNA5 GALNT7 NAP1L2 DTL CFAP263 ODC1 PRSS16 ATP2A1 MUCL3 PAQR8 POLK RAB10 CACNA1B ICA1 IGDCC4 TFRC RPS12 ANKHD1-EIF4EBP3 SSB CSGALNACT2 MKX PLD5 F3 OPRK1 TACC2 NBPF3 RASGRP1 ELOVL4 SESN2 ZNF287 ECT2 PACSIN1 STXBP4 GJB6 MTHFD2 PAQR9 LEPR PROM2 RPLP1 OVCH2 YARS1 CYP2U1 PSAT1 KIF1A TEX22 TGM2 PCYOX1L MAP1A BASP1 RPS2 XPOT NTN4 SLC4A11 ARRDC4 SKA3 SLC39A10 PAK3 CENPP TNFRSF11A CDCP1 MSH4 ULBP2 GMDS SPATA6 LARS1 PSAPL1 MYEF2 APLP1 C6orf52 ANKRD1 SERPINB5 MACROD2 RND3 CADM2 SLC7A2 SHMT2 GFPT1 DUSP1 PSD2 LAMA1 JADE1 ALDH1L2 HMGN4 WDR75 SEL1L3 RRAD CENPE H4C14 THBD RFX3 SSBP2 PUS7 NMU RRM2 FAM3C CBX4 CLEC2D BICD1 MMP24 CEBPB RAP1GAP2 VPS13B TPH1 JPT1 UGGT1 ALKBH3 ADGRG6 CLIC2 TRAPPC9 SEPTIN11 MRS2 SLC7A1 RTN3 JPH3 CDH8 LOC102724560 NCAPG IRS2 PMS2 UCHL1 STXBP5L ZNF365 KSR2 S100P ALPP CFLAR NKRF BAIAP2 MCM9 FAM86B2 TRIM66 RSPH3 REEP2 FOXD4L1 CALB2 CLGN PJVK GALNT13 CASK CCNE2 ANAPC4 ZNF114 SPATA18 WDR17 TGFA ALOX5 ZFP42 UGT8 RCN1 PABPC1L NANOS1 CDKL3 TCF19 SLC22A31 NRCAM FKTN FRMD6 FADS3 MT1G SKA1 CDKL2 IGSF9B TRMT9B NCR3LG1 SARS1 PTGS2 MTMR7 FOXD4L5 PCNA CR2 CEACAM1 SRGAP2C LCT CKAP2 PDE10A STK24 MARCHF4 ASNS NUF2 TMEM154 TSEN15 CENPF CHML DCLRE1C EFEMP1 PLCXD3 E2F7 FBXL2 RAD51AP1 CEP55 MTHFD1L COG3 ZNF695 FAM227A ULBP1 AKR1B1 KIF4A KNL1 SLC7A3 ZNF227 CYP26B1 TAT ARHGAP11A SLC7A8 GPRC5A ADM2 FAM111B GNG10 CENPN

Column: ADVS-11-2307554-s006.xlsx-Table_7-Unnamed_15
Genes (367): MMP12 OPRK1 CEP55 FRMD6 NBPF3 SLC4A11 PNMA2 RASGRP1 CENPF MSH4 CKAP2 GNG10 MMP24 IARS1 IGDCC4 ACER2 TRIM36 GCDH GJA1 FAM111B RPS2 BUB1B COA1 PRKACB CENPU TXNIP HERC5 HLA-DOA ERCC6L HSP90B1 SKA1 GDAP1 TMEM154 RGMA ECT2 PCLO JPH3 SLC7A1 CCDC91 CLGN IGSF9B CD55 ZNF569 PSD2 NCR3LG1 PRR11 MACROD2 DUSP1 CEBPB CALCR MCUB MTMR7 RSPH3 UGGT1 GFPT1 FOXM1 SEL1L3 BICD1 CDCP1 SCG5 PRPS1 PRUNE2 WDR75 SHMT2 TSEN15 NME1-NME2 COG3 TCF19 ONECUT2 GPR50 C6orf52 DOCK5 CDH8 MANF NEFL QTMAN LRRC58 NOCT TGM2 SESN2 RUMY4 PACSIN1 CDC6 PCNA PLCXD3 PAK3 IRAK1BP1 SEPTIN11 TFRC SLC39A10 JADE1 REEP2 AREG ISL2 ARHGAP11A WDR17 CBX4 NEFH PSTPIP2 CALB2 CDC25C NMU ALKBH3 CDK1 NBPF19 DMC1 RCN1 WNT16 RAB10 TGFA PTGS2 YARS1 MTHFD2 CEP128 FKBP5 PLP2 F3 ZNF791 ZFP42 POLK RPLP1 RRAD ALDH1L2 NAP1L2 CENPE SLC1A5 IRS2 FAM227A JPT1 BEND6 CSGALNACT2 SRGAP2C CDKL2 TNFRSF11A FAM86B2 HSPA13 ZNF227 TMEM178B SLC1A4 ASNS EFEMP1 ULBP2 HPSE TNFSF4 YJEFN3 FSIP1 RAP1GAP2 KLHDC7B CCDC181 RPS12 GPR37 COCH HMGN4 PMS2 ZNF594 NOL9 SPATA18 KIF5C ANKRD29 C12orf75 ANKRD26 PRSS16 HAP1 SLC7A2 GOLM2 PCDHA6 FAM107B SERPINE1 KIF1A CR2 SERPINB5 TRMT9B TRAPPC9 NMNAT2 GNAL TAT TSPYL2 GALNT13 UGT8 CA8 NKRF NUF2 VWDE STC2 ZNF287 SPATA6 CHGB SSBP2 CLEC2D MKX NAP1L1 CEACAM1 CYP26B1 RAD51AP1 TRIM66 PCYOX1L VGLL3 MUCL3 TACC2 PLA2G4A BACE2 GMDS GPR87 EXPH5 ULBP1 NANOS1 SSB STXBP4 LCT ABCA12 BRI3BP PABPC1L CADM2 CASK CENPVL3 MAP1B TNFRSF21 CHAC1 DTL MYBL1 PLD5 RFX3 PJVK CDR2L FOXD4L1 CCNA2 CENPP CCP110 DNAI4 NRCAM RTN3 VPS13B RND3 RPLP0 RUNX1 CACNA1B ADGRG6 SLC7A3 STK24 FKTN MCM9 NTN4 CENPN GULP1 RTN1 TPH1 SLC7A8 DCLRE1C LAMA1 DDIT3 ZNF121 EGR1 ZNF699 CCNE2 GJA3 PPME1 SH3GL2 SKA3 RAB39B MAP1A PSAPL1 PAQR9 RNF125 ANAPC4 ANKHD1-EIF4EBP3 ANKRD34A TEX22 SOX9 SYTL4 OXCT1 PDE10A UBE2J1 CFAP263 GPRC5A HAPLN3 AKR1B1 LARS1 LEPR PAQR8 DDIT4 S100A6 ACSL3 ZNF695 UBAC1 BAIAP2 KIF4A PUS7 ADM2 ANKEF1 CHML STXBP5L CYP2U1 UCHL1 PROM2 PHGDH SHISA9 THBD SYTL1 IL20RB NCAPG ALPP ERICH2 CFLAR FLNC SLC22A31 ARRDC4 ICA1 CHRNA5 ELOVL4 ALOX5 MT1G MTHFD1L FRMD5 ANKRD1 KNL1 RFX7 PSAT1 RRM2 S100P GALNT3 CBS GALNT7 ZNF365 SLC22A15 MRS2 PTGER4 LPAR3 ODC1 SLC7A11 MYEF2 PHTF2 TUBB2B BASP1 FADS3 XPR1 E2F7 PGBD5 FAM3C HJURP INA DNER FOXD4L5 APLP1 ZNF114 ATP2A1 POLR2J2 OTX2 GOLGA6L9 GNB4 OVCH2 CLIC2 MINDY2 E2F8 NEFM FBXL2 XPOT CDKL3 GJB6 SAXO2 GATA3 RUMY1 METAP1D H4C14 YBX3 EMB MDM2 KSR2

Column: ADVS-11-2307554-s013.xlsx-Table_12-Table_12_-_DEGs_HUH7_5_OsmG_vs_OsmG_TPCA36h
Genes (317): ZNF558 SYVN1 FICD MFAP3L TM4SF4 ZCWPW1 TSC22D3 CPEB3 CDK2AP2 MXI1 ULK1 EIF4EBP1 BBC3 PPFIA3 INHBE ZNF652 IL23A PLEKHA4 AFM CREB3L4 MTDH CD55 NPNT RAB39B BMF ARHGEF37 ALKBH3 NR1D1 ADH1B CYP7B1 C9orf72 LRIG3 JDP2 LRP11 AMN ZIC5 CTSF BDH1 ZBTB8A IRF2BP2 PAX6 RETREG1 PTPN20 FLRT2 CFAP47 UPK3BL1 IL17RE ZNF805 TMEM198 TMEM150B ATG2B ZNF70 FLCN HOXA9 FOXD1 TRPV1 ELAPOR1 NUCB2 TRIM65 DPP7 FUT1 SH3BP2 TSSK6 ANKRD24 OSBPL6 PIM1 ST6GALNAC4 TMEM268 HUNK SLC1A4 C1orf162 ERN1 UNC13C ZNF490 NR3C2 CNNM2 LPA PDIA3 SEC31B ZDBF2 CCDC163 PPM1E MED30 IPCEF1 RBM23 ZBTB44 GPR179 KCNJ3 HERPUD1 KIF5C MEGF10 HSPA5 TTYH2 NPIPB7 SDF2L1 MDH1B CYB561 GPT2 AGPAT4 LRRC2 KLHL24 SLC43A1 BORCS6 DDIT3 IRS2 RTN1 RGS19 PPARGC1A REELD1 ZNF667 FAT4 C3orf80 UAP1L1 COXFA4L2 COG3 BTN3A2 HYOU1 BHLHE41 DNHD1 KLHDC7B ADM2 SEC24D NUPR1 TPRG1 ABR PPARGC1B ANG PAN2 RORA TRIB3 PCK2 SLIT2 SMARCA2 CYRIA FBN1 OTUD1 MARCHF1 SLC7A1 SYCE2 APBB3 NIBAN1 ZNF133 NALF1 PDK4 ASPA SLC22A10 SNX32 DDN RASA4 MAMLD1 RRAGB TUBB8B TNFSF10 TIGD5 CD200R1 CRACD GRK4 TLNRD1 FAM47E MAGEL2 ZNF699 GCC1 GPR146 WDR25 NBPF11 TMF1 AKAP17A ZNF254 XPOT UNC93A DUSP15 HSD17B6 HES7 LPXN GPRASP3 RCN1 RUNDC3B ZNF354B DACH1 PHGDH ZBTB47 AARS1 SLC25A36 KLF15 F12 C19orf38 VWA5B2 ZCWPW2 NR1D2 PABIR3 PPP1R3E ONECUT1 FAM184B BCL2L15 SLC6A9 CACNA1B FREM1 CHSY1 MAP3K10 CBY2 KCNH7 CAPN5 CEBPG GHR TFAP4 CUBN MSTO1 P2RY11 GMPPA ZNF554 SOCS7 PI15 GNL3 OPN3 ERO1B ULBP1 ZNF550 ALDH1L2 CTNND2 YPEL2 TBX3 AFF2 ADGRF3 DENND10 PIP5K1C PRPH CYP4F3 TTLL11 TRIM66 NINL CXXC4 DZANK1 SLC7A11 PXDC1 ASNS CREBRF HOXC12 AOC3 KIAA1958 PANX2 MANF CARS1 KCNMB3 GABRR2 ZNF783 LZTFL1 TADA2B ASS1 BTN3A1 ZNF568 SYTL1 CCDC116 SLC17A2 DNAJB9 SOX7 STOX2 PRRT1B G0S2 NR4A3 STC2 BHLHA15 UNC5B FRAT1 ZNF841 PRAF2 BRD3OS C17orf100 SHC4 GRB10 MUC20 LMO4 MMP13 EFNA3 ZNF862 PPP2R2B CDRT4 PRNP BRICD5 DCAKD PER3 CYFIP2 HSPA13 CDH2 NKAIN2 AGR2 LDLRAD4 GCLC HERC5 RNASE4 EDEM1 LAT2 TMEM231 PRR22 RNF215 ZNF853 SHMT2 NFXL1 NXPH4 MST1 ZCCHC2 SPATA6L SMIM38 GC LAMP3 ZNF442 RGMB TNRC6C ANKZF1 DEF6 TMED7-TICAM2 MYH4 PCED1B LONRF1 RHOQ TSPYL2 KLHL32 CELSR2

Column: ADVS-11-2307554-s013.xlsx-Table_12-Unnamed_1
Genes (317): CDK2AP2 ZNF442 FLRT2 GABRR2 TPRG1 ADGRF3 TRIM65 BHLHA15 SOCS7 PPP2R2B DNAJB9 RCN1 PPFIA3 TM4SF4 TMEM231 SEC24D RBM23 HERPUD1 MAGEL2 VWA5B2 GPT2 C1orf162 HYOU1 SYCE2 CTNND2 MUC20 HOXA9 ANG UPK3BL1 MAP3K10 CACNA1B CUBN CYP7B1 ULK1 BORCS6 ASPA TRPV1 ZBTB8A UNC13C OSBPL6 ZIC5 SLC1A4 WDR25 ZNF254 GPR146 KCNMB3 PAN2 APBB3 KCNJ3 DUSP15 NKAIN2 HES7 ZNF667 ZNF558 CYP4F3 REELD1 TMED7-TICAM2 PANX2 AMN SYTL1 PPM1E NR1D2 RASA4 CTSF SEC31B BHLHE41 PCK2 CPEB3 ABR HSPA5 HERC5 BRD3OS PRNP EDEM1 KCNH7 COG3 FAM184B ERN1 ZNF490 FRAT1 TMEM268 CHSY1 PIP5K1C IPCEF1 GCC1 PHGDH PDK4 TRIM66 MYH4 DDN TRIB3 PAX6 CBY2 ARHGEF37 PRPH DENND10 SLC7A11 ZNF568 TMEM198 CCDC163 CRACD TTLL11 CYFIP2 AKAP17A KLHL32 C3orf80 GMPPA ZNF550 MFAP3L FOXD1 CD55 RGS19 CDRT4 ZBTB44 CREBRF NALF1 INHBE TFAP4 MXI1 IRS2 ERO1B PI15 FAM47E ZBTB47 NXPH4 C19orf38 DCAKD GC ANKRD24 SYVN1 NUPR1 TBX3 PPARGC1B AARS1 UNC93A MDH1B RGMB SH3BP2 FREM1 ELAPOR1 RUNDC3B SNX32 ZDBF2 NUCB2 MED30 TSSK6 PXDC1 ASNS RTN1 IRF2BP2 GHR SLC43A1 SDF2L1 ZNF783 C9orf72 TSC22D3 HSPA13 GRK4 PPP1R3E LRRC2 KLF15 ALDH1L2 CDH2 BBC3 GPRASP3 DACH1 EIF4EBP1 RHOQ SLIT2 DEF6 ALKBH3 CARS1 LRP11 CXXC4 RNF215 TMF1 ADH1B CNNM2 HUNK F12 KIAA1958 NINL KLHDC7B PLEKHA4 PTPN20 RNASE4 STOX2 ZNF554 TLNRD1 GCLC ZNF841 PDIA3 UAP1L1 CYRIA BTN3A2 NPNT KLHL24 G0S2 COXFA4L2 AFF2 ZCWPW1 UNC5B NR3C2 CAPN5 AOC3 OTUD1 MST1 ZCCHC2 ACTL10 ZNF70 IL17RE AFM RAB39B SOX7 LDLRAD4 CREB3L4 ZNF805 ULBP1 PER3 MANF STC2 NR4A3 XPOT SLC25A36 DDIT3 SHMT2 C17orf100 HOXC12 CYB561 JDP2 FAT4 FUT1 PIM1 TADA2B TUBB8B DZANK1 NPIPB7 SPATA6L MMP13 SLC17A2 MEGF10 LPXN GRB10 SLC7A1 PPARGC1A NBPF11 DPP7 CD200R1 SHC4 CFAP47 RORA LMO4 ZNF699 P2RY11 LZTFL1 HSD17B6 LAT2 ATG2B BRICD5 RETREG1 FBN1 AGPAT4 DNHD1 ADM2 LRIG3 ZNF853 EFNA3 CEBPG PABIR3 AGR2 ONECUT1 MTDH PRRT1B TSPYL2 FICD NR1D1 SLC22A10 TMEM150B BTN3A1 GPR179 NIBAN1 ZNF652 TIGD5 MAMLD1 CELSR2 SLC6A9 PCED1B YPEL2 ANKZF1 MSTO1 ZNF354B ZNF133 CCDC116 BMF PRR22 IL23A GNL3 SMIM38 ST6GALNAC4 ASS1 TNRC6C TTYH2 BDH1 RRAGB PRAF2 TNFSF10 KIF5C BCL2L15 NFXL1 LAMP3 OPN3 SMARCA2 ZCWPW2 ZNF862 LPA FLCN LONRF1
